Source: Rummagene, which extracts columns of genes from supplementary tables. Genes are given as human symbols even where the study used another organism, and not in the table's order.

Genes (1197): VDAC1 NECTIN2 ABRACL VDAC2 GLS BTF3 CCN1 PTP4A1 SS18L2 HMGB2 BEX3 KRT8 GOLM1 ARPC2 TM2D2 TYROBP COX7A2L POLR2L FAM162A SLC7A2 FOS PLCB3 NICOL1 MS4A8 FBXO2 SPTSSA RSL1D1 ARPC1A CHGA MT2A NQO1 HMGN2 TNNC2 KRT18 DNAJB1 ADIRF GUK1 GSTO1 MISP DCBLD1 KLF4 CTSH PSMB9 SERP1 DHFR MLXIP TMEM70 SRI BDH2 SST TUBA4A THBS1 TPM4 LAMTOR1 CCNG1 DMBT1 EMID1 ID1 SPTBN1 SLC5A1 AGT JAML NPTN CTSA CCL15 SLC4A4 CAMK2N1 NFIA CFD CKB TST APOLD1 AQP3 CD164 NENF YWHAH APOA4 PGRMC2 MCM3 SMOC2 ANXA3 TUSC3 NAMPT ARL2 SPART PRELID3B SCTR EIF3I IDH2 SOAT2 SAT2 PRR13 APOA2 HNRNPA1 FDX1 CA2 PTMS MSI1 IER3 ADH5 GABARAP TIMM8B RABL6 NTHL1 RFC2 F2R ATP5MG UTRN GUCY1A1 PGAM1 OLFM4 FDFT1 P4HB DUT ACADS ALDH2 SYNGR2 PERP CYB5R3 RETREG1 GFPT1 TPI1 HBG1 SMARCE1 NANS SELENOW HOXA7 PHGR1 CD47 ADD3 TOM1L1 USH1C CMTM8 IGFBP2 ISYNA1 PRKACB TRAP1 PRDX1 CREB3L1 CCND2 EGR1 JUN GCC2 SQLE EIF3G APMAP GSDMD CALML4 ETFB VIM EMP2 ONECUT2 TPM1 AADAC PYCARD AK2 RPSA ATP5MK B2M BSPRY PET100 LPCAT4 MT1HL1 TYRO3 TMEM87A TMEM167A COMTD1 CDK6 DHCR24 ATP5F1B MGST2 SHTN1 MST1 LYZ SYTL1 DUSP6 DEPDC1B ST13 EID1 TFF1 LGALS3 BIN1 COA3 DPP4 CPVL CAMLG DUSP1 IFITM1 AFP C1QA AKR1B10 H2AJ HDHD3 MYL6B UBE2C RBM8A MAGOH UBXN1 ZG16 FAM3B CD81 MARCKSL1 SATB2 SLC18B1 APOA1 SQOR GRIA4 CD68 IFI27L2 CPS1 GPR160 MLLT3 AKAP7 PSME1 PLBD1 CD200 UQCRH PCSK5 TUBA1B KCNK1 HSPA8 FXR1 LAMA5 NDUFB9 HSD17B12 HSPB1 TOB1 LTA4H CLINT1 ZFP36L2 RPL13 IRF1 ATP5MC3 TACC1 SLC39A14 PAFAH1B3 NET1 RAB1A PGAP1 PDZRN3 CD9 CASP1 CCND1 ROMO1 HBA2 SELENOP EIF3L LPCAT3 FMOD OST4 ECH1 MLXIPL SHISA3 COMMD6 PLIN2 EDN1 TPPP3 DNAJC10 HNRNPM ZNF503 ERICH4 CYCS ASRGL1 COX7A2 RBP4 TAGLN2 S100A11 FGB HBG2 LCN15 FOXD2 NRARP SLC6A20 TMEM141 EIF1B PHF14 RRBP1 MLN SAMM50 PTGDR GPR15LG MAZ PEPD SMLR1 HSD17B8 ATP5MF MTTP SREBF2 GPX1 PCNA CAT LAPTM4B TMEM176A SCT ENO1 PNP REXO2 CRABP1 PHLDA1 GSTM4 SESN1 ACTG1 EEF1G NEU4 CHPT1 ZNF814 HEBP1 PROS1 SELENBP1 KTN1 ZNF703 EEF1B2 CHMP4B LGALS3BP PTGES3 SMIM14 SH3BGRL3 EPHX2 RSL24D1 TTR MALL CDC42BPA EREG ARRDC3 CLDN3 FKBP11 EGLN3 MFAP2 PRDX5 AMBP FBXO17 CXCL16 PARVB TMEM106C NFKBIZ MSLN POLE4 EIF3K CLDN7 LMNB1 COL2A1 H2AC18 SCP2 SHFL ATP5F1D STMND1 CD8B MEST TMEM176B COXFA4 HMGA2 CMBL SLC2A2 TRAPPC5 ATP6V1B2 GDF15 ITM2C OSR2 NFKBIA RAB40B LAMTOR4 NDNF ELF3 SLC51A HOXA5 FABP1 RAB25 ENPEP GGH RAB3D HNRNPD SPAG16 BNIP3 ALDH1L1 NME4 ATP1B3 CLDN6 KCTD3 KHK SNAP23 CCND3 CIRBP SLC27A2 ASPHD1 ANXA13 TTN UBE2L6 EEF1A1 HID1 C1orf116 TMEM86B SOCS2 PLA2G2A HACD1 SHC2 ACO2 KLF10 GATA5 MT1H ARLN DAPK1 SOD3 SLC39A8 TSPO EDNRB GGNBP2 SPTLC2 PPID MCOLN3 PPP1R1B AP3S1 BLVRB BRI3 OBSCN BDH1 CD151 IRF8 CLTA COX6A1 CBX6 GSTA2 GPA33 BMP2K LUC7L3 PDE4C MCM5 KCNJ13 PPDPF APOC3 CD320 ATP5ME CCT4 FXYD3 TTYH3 SLC44A2 ADTRP SLC12A5 ANKRD9 GATM SFN ALDOB OAT FOXO3 CCNB1IP1 GINS2 CA12 EIF3D PSMA3 PGM1 SERPINA6 PPP1R14A BBLN NDUFB5 LGALS14 CFI EIF2A TM4SF20 ANXA5 GNG5 SLC2A4RG GSTP1 PRAC1 BTNL3 MYH14 PON2 GMNN IQGAP1 DUSP5 CDH2 PHB2 SARM1 SI PLAC8 MSX2 SMAGP TSTD1 EIF3F SOX9 NABP1 PLCXD3 ITM2B GRINA TM4SF1 SKP1 APEX1 FOLH1 SPINK1 GPRC5C STARD10 PEG10 GCHFR PRDM16 LETMD1 PXMP2 GAMT RIDA DPEP1 CHDH IVNS1ABP CHP2 KLF6 CARD16 EIF6 PLLP EIF4G2 SSR3 PDLIM2 NPC2 NDRG1 CDX1 TMEM54 PIWIL2 HPGD STMN1 CSTB KRT19 B3GNT7 KLF5 SLIRP ELOVL7 ABCC3 TM7SF3 HNRNPA1L2 PSMB5 NT5E AIF1 C6orf52 SERPINB6 BTG1 CCL25 CDC42EP1 RPP21 RARS2 NBL1 EEF1D LDHB PTTG1 ECHS1 LMO4 CDC42SE2 LAMB3 ABCB1 RHOB SLC15A1 CLDN4 ETFA DMTN VASP FOSB PARM1 CPA2 TSPAN2 PRSS8 TOX3 SMIM24 SFRP5 GPAA1 SHROOM3 IGFBP4 MAGI3 SERINC2 GPRC5A UGT2B17 CCT8 TMEM37 HNRNPC FXYD5 NACA GJA1 LMNA EPSTI1 TSPAN12 DCTD SERF2 RBP2 RPL22L1 DHX36 GSTK1 CRIP1 ACOT13 HPN CD74 ALDH1A1 CLSTN1 TMEM25 OSTC NUDT2 SEZ6L2 PSMB8 RAB34 AKR1A1 ANG GLUL CFL1 KCTD12 ALDH6A1 SLC51B ECHDC2 VCP RBPMS SSUH2 PCBP2 NTN4 LEFTY1 THAP4 SLC35F2 GUCA2A UGDH PMP22 ZDHHC12 THEM4 LGR5 AZGP1 GUCY2C PFDN5 CLDN15 HIGD1A COX8A HOXA10 RNASE1 ZCRB1 AMN ACY3 RARRES1 GSTM3 PDIA3 CEP57 MEIS2 GPX2 AP2S1 CCDC34 ATP8A1 MT1X HINT1 CAV2 RAP1A LTAP1 UPK3A CAPG ASAH1 FABP5 CES2 GPX4 CHRM3 LGALS4 RRM2 CERS4 TNFRSF12A GATA4 RNASEK ACTB RGS2 CYP2W1 TSPAN8 MOCS2 SLC25A37 CXCL14 PSMG1 C12orf75 AIG1 PLA2G12A HIF3A DEPDC7 MZT2B C6orf141 FKBP10 MYB KLK1 FKBP8 GIPC2 TXNIP AKIRIN1 PYGL ERLN CERS6 HMGCS2 SLC26A2 PAM16 SLC26A3 HSD17B2 APP CES1 PPP1R15A ACAA2 TAF12 USP1 IFITM3 CKS2 FLRT3 IGSF9 LGR4 KRTCAP2 SCRN2 TMEM258 PDGFA TAOK3 CDHR2 SLCO2B1 AHCY SESTD1 MTDH AMHR2 NCOA7 EIF3E DNASE1 SAMD13 ETV4 IFNAR2 HLA-E SYK TMA7 LDHA ECSIT GALK1 CMPK1 ESPN COL3A1 NTPCR CCDC24 EIF3M RPSA2 TM4SF4 C2 FTL UGT3A1 NOVA1 ARF6 CTSD HSBP1L1 ANP32B IFI16 MPC2 CHMP4C TMSB10 PROC HTRA1 SLC6A19 RAB11FIP1 ETHE1 COX6C CENPV FBLN1 COL1A1 ARHGAP18 KIF5C AQP1 ESD SEC61B SMC3 UGT2A3 MCM4 SORBS2 EIF4EBP1 NUCKS1 PRSS23 ICA1 PLEK2 MVP ODAM PPP1CA SERPINE2 ISX IHH DDC EIF3H FXYD2 RHOD ATP5MC1 THRB PTGR1 VAMP8 SLC27A6 VSIG10 EZR AGR2 PPP1R16A OLA1 TMEM160 IGF2 ATP1A1 HSPD1 EHF SFXN3 GSTA1 TAF1D RBMS1 ASF1B SSB SCD5 SUCLG1 MT1F CTSC INSIG2 ATOX1 PADI2 DDT TLE2 TXN2 PIP5K1B SERPINF1 MIF RNF186 FARP1 CFAP221 NSA2 PSMB7 PSME2 TRAPPC4 PID1 LRATD1 SLC13A1 ACSL5 MBOAT7 MUC1 NAP1L1 FAM3D WLS APOH ID2 DPP7 ASL UFC1 HOXB6 IL18 FAM13A SKAP2 COX4I1 EFNA3 PITX2 SNX5 MBIP SOX11 YBX3 GRAMD1A ALDOA ACSS2 ANPEP TKFC APOBEC3C ATP1B1 NAGS SAC3D1 ZNF581 PEBP1 SULT2A1 SNRPE LIPH TSPAN1 ELOB DYNLL1 CARHSP1 URAD NAA38 SLC13A2 TMEM256 ACO1 ANXA4 CDCA7L FABP2 TOMM5 MYL6 SEC62 CIB2 AGR3 PSMD7 GNPDA1 ZFP36L1 ANAPC11 DNAJC8 CANX MDK PKIB CCT3 KLHDC2 TFEC GLTP CXADR TCEA3 GUSB COX5A MYADM RNASEH2A BTNL8 CCN2 CDK2AP1 ARF1 CEBPB STX3 REC8 RBKS TALDO1 IMPA2 FRAS1 SULT1E1 PRR5L COXFA4L3 ASS1 TRIM54 PAM TYMS SIVA1 ATP5PO DSTN RAMP1 ATP2C2 CALM1 PFDN1 S100A13 CST3 MACC1 NOTCH1 LITAF FAM171A1 PPARG UQCRC2 NOP53 MAP2K2 IDH1 DHRS7 CALM3 HOXA9 XDH SERPINH1 PRAP1 TOMM7 PPIB DPM3 PYCR1 GDI2 FAR1 DNAJC15 APOM QPRT MFGE8 UNC5CL UBE2E3 STXBP6 EIF4A2 HBA1 CAPN2 SDC2 HLA-A SLC40A1 JUNB KEL CNDP2 DACH1 HMGN3 SLC16A3 TFPI TMEM59 EFNA4 G0S2 CLU LIMA1 HNMT NQO2 SLC43A1 FOXA1 TMEM123 AK4 ADA RGMB NUDT21 AP1M1 SLC4A7 PKP2 MT1G EML4 ETS2 C19orf33 GNG4 KHDRBS3 LAD1 SLC46A3 ECI2 NDUFA13 UCP2 NDUFS5 MGAT4A COTL1 GLIPR2 VMP1 HLA-B NDUFC1 CKLF EPB41 PSD4 MDH1 REPIN1 ABHD12 NHERF1 ATP8B1 RBBP8NL PDX1 PRDM1 ENY2 RAD21 NOB1 HOOK1 FAM151A DMAC2 IRF2 TRABD2A XPNPEP1 MME PBLD STRADB PPP1R1A ARID3A S100P TFF3 NDUFB1 PKM CPXM2 C2orf72 BMP4 NELL2 TMEM205 TRIM2 SCGN EPB41L2 SDHC TSPAN3 CANT1 HOXD1 SERPINA1 IMPDH2 HDAC1 ODC1 RBP1 COPS2 NPM1 HOXB9 PABPC1 SLC29A1 MAF S100A6 ST14 EIF4B IFI27L1 SLC44A4 SLC20A1 NECTIN1 COX7C TLE5 GLTPD2 KCNE3 COX17 NIPSNAP1 PELI1 PRKAR2A TNFSF10 CCDC25 REEP6 PAQR8 EIF1 PLD1 COPE EXD3 MT1M CDH17 HEXIM1 SNX3 NR0B2 TPD52 NME1-NME2 SSR2 FGG ZNF90 RNASE4 CDKN1B ST6GALNAC3 HOXB7 RARRES2 TLCD4 GSTA4 GLYCTK CKS1B RACK1 CYSTM1 PAG1 TPD52L1 DTD1 SMIM22 CRYL1 GTF2I HTATIP2 FBP1 UBE2E1 FRAT2 CKAP4 PPM1N PTPN13 SLC2A1 ACSM3 PNRC1 CASP4 PGD SULT1C2 S100A9 H3-3B DMAC1 BMP7 KIF22 MEP1A TK1 KLHDC8B ELAPOR1 ATP5F1A CISD3 ANO6 EVPL PFN1 FAM177A1 AP1S1 POLR1D ADGRL2 HSD3B7 EIF4A1 HMGA1 APOE MICOS10 DNAJC12 SPARC NBEAL1 MUC13 CD59 PRDX6 EVL ST6GAL1 RPL18 TOMM20 ST3GAL4 SORL1 CHCHD10 HOXB13 MKKS SIGLEC11 PRSS3 DYNC2I2 S100A14 RMI2 DMKN DGAT2 STAU1 IER2 ATP5F1E APRT FSCN1 TSG101 TKT GAPDH LY6E LGALS2 MCM7 PAPSS2 CPE SP6 CYBA C6 GSS DHRS11 CDCA7 AGPAT2 GP2 FRYL HLA-C PITX1 PPP1CC EPS8 SLC44A1 HOXA3 C12orf57 MT1E EEF2 REG4 MACROH2A1 ANP32E SCPEP1 ENC1 WWTR1 GOLGA4 QPCT PSMA5 PMPCB APLP2 LBX2 CD63 B3GNT3 HNRNPDL MGST1 TDP2 TSC22D4 UQCRB TXN QSOX1
Column: mmc3.xlsx-strict_DEG_across_intestine-MXRA8

Genes (1021): SLC39A4 GBA2 RAMP1 HDHD3 GATA5 FUT6 CMBL CSRP1 NCOA7 BLCAP CAT STAP2 INPP1 OBSCN AGR3 ADIRF CAMLG PIP5K1B CARS2 MMP24OS MCM6 ITGB4 COL3A1 ABR CCAR1 SMARCD2 BKGD C9orf152 SNN RGMB AMN HACL2 S100A14 CADM1 SLC2A1 ERO1A HNMT REG4 EGR1 FRAT2 NFIX KRT7 TMEM45B AK1 CDCA7 ANXA10 CAMK2N1 HNF4A NCOR1 SERPINB6 SH3YL1 MAD2L2 CAPNS1 CHMP4B SLC1A6 CXCL14 TMCC1 CIB2 CHMP2B NR4A1 ABHD2 APOC1 LAMA3 FASN FOXN3 HMGCL PAG1 EGFL7 TENT5A KRT23 OPRK1 GATA4 HNRNPUL2 APOLD1 BCKDK OAS1 MACC1 OXA1L B3GALT5 CKMT1A BRI3BP NFIA BTG2 MAP1LC3A VIL1 BCAM TCEA3 MPZL2 MLXIPL MT1X PIM3 NMI EPS8L3 AHR DGKZ TRABD2A SQSTM1 GCC2 NECTIN1 UPK1B LRIG1 SLC35A3 TTYH1 GNG12 FSCN1 PLEKHB1 EIF4A3 CFDP1 LLGL2 NRARP FUT3 CASZ1 CTXN1 WASF2 CES3 AGRN TCIM GSDMD NBL1 KLF13 YY1 HADH PFKFB2 NUMA1 CRIP1 CD81 SAMD1 AQP1 REG3A SCO2 SYT13 NBEAL1 EPHA4 ATP8B1 TMEM41A FERMT1 CCNB1IP1 SH2D3A UBA7 COXFA4L3 ZBTB7B GPX3 VAV3 PIWIL2 LRRC26 VASP CEBPB DCN BCL11A DUS1L CORO2A LIMA1 TMC5 BPTF SOX17 RSRP1 TAOK3 IGF2BP3 GMDS NCK2 APOL6 ELAPOR1 CLPP CEBPA CDC42EP5 OSBPL7 NOP58 TMEM106C WFIKKN1 ZFP36 PTPRS DEGS2 CHCHD10 LACTB2 EHF HBG1 CKMT1B MEIS2 CC2D1A RAB34 NIFK CPA2 N4BP2L2 FAM241B PLEKHA1 NT5C3A VAMP8 ZFPM1 SLC12A2 POLR1H CEBPD TAF1D TMED3 RAB40B TSPAN1 PRSS22 TAGLN2 ATP10B TSPO SERPINF1 CST1 MON1A NDRG1 MLLT6 GPRC5C IFITM2 MAP2K2 SULT1C2 GUCY2C IDH3A MAL2 EFHD2 MGAT4A ACTN4 RHOBTB3 DHRS4 C1orf116 MAZ H2AC18 COL18A1 CAPN8 VMP1 INSIG1 TESC CBLC LAD1 ATRN SOWAHA LRRC75A ASCL2 OAT PGGHG PKP3 AIF1L PGPEP1 ARID5B MYO1D ACSS2 CXCL3 NQO1 DDAH1 MYC PLBD1 EPS8L2 ACO1 XRCC4 GOLGB1 SPINK4 CALD1 ZNF503 CREB3L1 ADRA2A LDHA FMOD TRNP1 ERGIC1 TM9SF3 DMKN PRSS1 NOSTRIN LMNA IRF2 GPX2 ADSL TFF2 S100A4 COL1A2 FAAH ISX KIF12 PLEKHO1 CRYZ ASL RAB3D CRLS1 CREG1 TGFBR2 ACSS1 ANXA11 HBE1 EPHX2 LAMC2 ZNF581 TFF3 SNCA AKR1C3 MYB ASPH FXYD5 PFKL SIRT7 DHCR7 C19orf33 NAPRT CEBPZOS COMTD1 PPP1R14D PDGFA NFIC ALDH1B1 OAF EIF3B ATF3 TFPI SESN1 MFAP4 FCGRT DUSP5 TPST1 C6orf141 TNNT1 MAP3K8 SALL1 ATF7IP2 FAM3D BLVRB GSTK1 SULT1E1 IL17RE MDFI EEPD1 ADAM15 ANXA1 S100P CHMP4C CES1 FGF18 FAM13A TPR BAIAP2L2 PODXL KLF5 LIPH RPP25 HIGD1A NHSL3 PDLIM4 GCNT1 MGLL GSTA1 PTTG1IP LGALS9 ADGRG6 WSB2 APOA2 LIMD2 PHLDA1 PLOD1 TAC3 MBNL1 ST14 CISD1 COQ8A TRPM4 RRAS GDF15 YIPF2 IGF2 HBA2 IFT172 APOE MTLN TUBA4A PILRB CERS6 SPAG16 HID1 CLINT1 SEZ6L2 ZNF395 PRTG NTS CALB1 DSG2 NME1-NME2 FKBP10 NCLN USH1C CISH KCNJ3 SHH VKORC1 HAPLN3 CAST AAMDC ANKRD11 DBN1 PRR15L GADD45A ADH6 SEPHS2 HOMER3 LTA4H RBPMS SDHD METRNL SDF4 AKR7A3 PYCARD EXD3 PITX2 AKR1B10 AGMAT APOM KIAA2013 SERINC2 SFN NICOL1 POLR2H LENG8 HSPA1B PIK3R1 SEL1L3 MAFF SNRNP200 H1-2 REEP5 ITGA3 KRTCAP3 UBE2L6 MAP3K20 CLDN3 CLU KLK1 IGLL5 UCHL1 HSD17B11 KCNE3 TCF7L2 ENC1 QSOX1 EML4 PDLIM7 BOLA3 TMEM38B CXXC5 TMEM101 LGALS2 PCSK7 SH3BGRL2 FGB SMIM22 MMD ID3 RNF43 URI1 CD47 MT1H SLC37A1 TXNIP NR1H3 PSMB9 CASP4 CPQ PYCR1 BORCS7 PCSK5 PITX1 PLAAT3 GATAD1 F12 ACOT11 TSPAN8 PNRC1 HGD FOSB MBD2 GSTO2 CCDC34 CEACAM6 HSD17B8 PHLDA2 TRAP1 HOXB8 ANKRD37 XDH CA9 IFNGR2 ALYREF TAPBPL GOLGA4 REC8 ANKRD12 BCAT2 H2BC21 DAPK1 REG1A TRIM2 NSMCE1 EGLN3 FSTL1 SCRN2 SLC51A CERS4 IFITM1 LRATD1 COL4A2 ALDH1A1 IRF1 CISD3 CDK6 MYOM3 RAB11FIP1 HBA1 ABHD17C LRRFIP1 PIGR VEGFB GCHFR CASP6 ETV4 NDUFA10 BOD1L1 ILK BAK1 NR2F6 AKAP7 EFNA5 PPCS LGI4 LDLR DHRS11 FXYD3 CHPT1 TINAGL1 MYH14 TMEM171 HLA-F ONECUT2 FADS1 TMEM238 CYSTM1 CD7 MLXIP TRAF4 AFG3L2 ACO2 CPXM1 NAA20 PPP1R16A SCTR AGTR1 DEFA5 KYNU SERPINA5 COMT IER3 PLCD3 ATIC GAS6 ENOSF1 PLEKHA5 DEFA6 SERPINA4 SPTSSB RPIA PLAGL1 METTL26 CALB2 ANXA13 CAPG CRB3 CRABP2 PRADC1 SDC2 ARHGAP18 ADD3 ARID3A TMEM238L MLLT11 CRYM AKAP1 SLC39A5 CXCL1 SBDS BNIP3L PKDCC NFKBIZ GPI DYNC2I1 HIF3A TFRC YBX2 PLEK2 SLC2A4RG SOD3 AKR1B1 DDX17 STEAP1 F2 ETS2 CDT1 HSD11B2 ZFC3H1 PDE4C GGT6 NUDT9 SLC75A1 CCDC57 RRBP1 PGM1 TRIM54 TOX3 CMTM3 PLSCR1 MAP1B PPARG A1CF SDHA PDE11A RAB3B ADH4 MGAT4B TOB1 FUT2 SELENBP1 OLFML3 A2M SOX9 MIA CDC50A MPC1 CP PLS1 PLCB3 HLA-DQB1 H2AC8 TCF4 ISYNA1 CFTR DUSP1 LAMA1 FLNB PTPRK CEP57 EMID1 LEMD1 BPNT2 SHISA2 RBM47 KCTD12 GALM ASGR2 COL2A1 VIPR1 ROCK2 KLF3 FAM3B JCHAIN CCND2 PPP1R14A TMEM205 FBLN1 IFI27L2 EDN1 SKA1 CRYL1 MT1G LGALS1 MVP CHPF CARD16 INO80C KHSRP IGFBP6 CHST13 CCL20 CDC50B TJP2 SORL1 EFNA4 ENGASE TYW3 SDHB THRA TOMM5 ARL6IP5 ANG LGALS4 PHF3 PGF TKFC DMBT1 PTGR1 GYPC ZBTB7A VDR HEBP1 S100A6 BDH1 DENND2D TACC1 NDUFAF3 LRRC61 GAK ERAP1 GPRC5A SUCLG2 GOT1 DDIT4 ANPEP TAF10 LARP1 MAPK13 LASP1 CDX1 ECHDC2 BICDL2 HLA-DRA BRI3 KCNQ1 CD74 TM7SF2 NECTIN3 ATP6V0E2 CXCL2 TEAD2 PSME2 TST TMT1A CDKN1B SERPINB1 SPTBN1 PPP1R15A INSIG2 FXYD2 PPIF COMMD3 BIRC5 COA6 DLK1 PSMB10 MTMR11 EIF2A ANO9 DAZAP2 THRB PSMB8 ABHD14B ADAMDEC1 TSEN34 MCRIP2 IFI35 OLFM4 FNDC3B POLD4 LYZ LBH LRPPRC LRP10 ABHD11 HSBP1L1 CEBPZ MPHOSPH8 AFP PTN LMO7 PSME1 ITGA6 SULT1A3 ATP2C2 CES2 C12orf75 EEF1G ADCK5 NANS CIB1 CLDN6 RND3 CDH1 FAM120A UACA ACOT13 PLPP2 ZNF814 TGFB1 SDC1 NFKBIA ZBTB16 ZNF90 TMEM54 CLDN4 YBX3 AGR2 ETHE1 GATA6 SCG5 H4C3 SHMT2 EMP3 CSRP2 MFGE8 EPHX1 ID4 HSPG2 PROM2 QTRT1 HERPUD1 MT1M GALNT3 SLC1A5 RAPGEFL1 SLC19A3 IGFBP5 FN1 CLUH CCNL1 EPHA2 SERPINA1 PHLDA3 PMP22 JUN IRF2BP2 NR6A1 SLC35D2 CD9 AKAP9 IFI16 ALPL KLF4 PXMP2 AIG1 LTBR FHL2 MT1E FOXP1 CBS WDR74 P4HA1 C6 UBALD2 CD46 GATM VIM TPPP3 STARD10 CDH2 TOP1 FKBP11 VWA1 SCGN MGMT SPOCK2 FBLN2 CDC42EP1 NFIB NIBAN2 PSAT1 ERBB3 COL1A1 CTSS HBG2 TAPBP CTNND2 CAPN5 TLE2 SOX11 U2SURP GPR160 NDUFV1 CTDNEP1 JAML PARM1 FCER1G CDKN2A TAP1 STXBP6 HLA-DRB5 JUND LTBP4 DPPA4 GLS ARHGAP32 SPATS2L WDR45B SEMA4G EMP2 PDCD4 HMGA2 FGFR1 CLDN15 WFDC2 CCN2 AP1S1 GLYCTK VTN GSN TMPRSS4 CAPN12 CCND1 NHERF1 DPYSL2 COQ9 ANXA4 CDH17 TUBA1A BAMBI ABCC3 TNFRSF11A ECI1 TOM1L1 TFF1 CYP2W1 TFAM ACADS MT2A FCGBP SPART JUNB CPS1 SLC39A14 GALK1 LGR5 GMNN LMAN1 CPT1A EREG MAT2B MYADM HES4 ALDOC HSD17B12 BASP1 DDC CLDN1 HTATIP2 MISP MGST2 GSTM4 LMO4 GSTM3 CPE EFNA1 COTL1 DNAJC15 SLC2A8 TCIRG1 ZBTB38 AMBP PLOD2 CASP1 RHOB SFXN4 HMGCS1 TLE5 SLC18B1 TUBB2B ANKRD9 TMC4 WNK2 UNC93B1 EPHB2 SIGMAR1 DNPEP ELF3 ACADVL ERLN SNORC CALCOCO2 KLF6 PPP1R1B BCL2L1 MT1F SLC16A3 SBF2 ELF1 ALDH2 LCN15 FDX1 IGFBP3 LIN28A VPS35 ITPKA ERAP2 GSTA2 CAPS MTDH LIPC FXYD6 PPP1R14B COX14 SULF2 PRKDC SCD TNFRSF10B SMIM30 VILL ODAM IGDCC3 ZFP36L1 HNF4G EPRS1 KIF13A RASSF7 SYK PLGRKT PDZK1IP1 UBAC1 NARF TNIP1 CTSV SMIM14 RNF130 TM4SF1 SMIM24 HSPA4 ERBB2 HPN LETMD1 MT1A CCL25 VCAN SMC3 FABP1 RARRES2 ESRRA KPNA2 HLA-E LGALS3BP CD44 IQGAP2
Column: mmc3.xlsx-ISC_phase_enriched_genes-feature

Genes (448): COX5B DMBT1 CYB5R3 HBA1 SLC25A3 MUC13 PLAGL1 PSMB8 CKB IER2 N4BP2L2 RNF5 CCNB1IP1 LGALS3BP CCL25 TNFSF10 FBLN1 SUMF2 CBX1 CDH6 IDI1 MLST8 SLC19A3 CLTA HIF3A STMN1 REC8 EXD3 MYL6B GSTK1 COL1A1 TAPBP CARHSP1 CARD16 TUBA1A TSPAN13 FAM177A1 AMBP YWHAE TSPAN2 PSME1 CREG1 LGALS4 GIPC2 POLR2E CRIP1 EPSTI1 TMEM41A NDUFB5 IFITM1 TTR APOC1 NR0B2 TPM3 SPINK1 ACAT2 APOC3 NFKBIZ DNPH1 ILF3 FOLH1 CMBL DBI S100A6 COX4I1 FBXO2 ACSS1 KCTD12 AMN SCRN2 CEBPA HAT1 VMP1 OAT PPP1R16A HDAC2 HSD17B2 APOLD1 JUN PSMB10 SAE1 ASS1 BLVRB LAD1 FXYD5 PMF1 CDH2 ARID3A UBE2L6 TRAPPC1 NBEAL1 FDX1 PLEK2 RMI2 RPL13 ACTG1 SLC2A8 CDK4 FAM3C PHGR1 TUBB2B LAMA1 CKAP4 KRTCAP3 SESN1 CTSA UGT2A3 VAMP8 SRP9 SEPHS2 C1orf21 PPP1CA CASP1 CYP2W1 ELF3 HMGA2 TUBB2A HNRNPM MCL1 SLC40A1 GLUL HNMT ASGR1 BCAM COL1A2 SBDS CYSTM1 ATP5PO ZFP36 DDX5 PCK2 NFIA NICOL1 HBE1 B2M GPR160 IFRD1 DTD1 ID1 SMIM24 SAT2 PPP1CB KHK PRDX6 LETMD1 CMTM3 PLCB3 HLA-A UQCRC2 KRT19 ERI3 ERBB3 ACTB PODXL2 UBE2N HMGCS1 SYF2 CTSS CISD3 CD68 TUBB PRDX2 SERINC2 HOOK2 MTDH PTMS SELENOP PIN1 HES1 AGPAT2 FTL REG4 PRSS8 S100A14 CXCL14 PYCR1 SUCLG1 TMEM219 GCAT TXN MGST3 SEC11A TIMM10 APOA4 HLA-DRB1 HAUS1 ETHE1 FGB BTG2 EFEMP1 TMC4 HMGA1 MACROH2A2 EREG SLC39A5 HEBP1 CHLSN PTOV1 RBX1 DMKN TOB1 TINAGL1 DNASE1 SCD F2R NCOA7 MFGE8 PSME2 CSRP2 FABP2 TBCB LY6H CDHR5 H1-2 CDX1 CHPT1 PAIP1 CTSC ITM2C ANPEP ATP1A1 ALDH1B1 SOX11 EFNB2 CAMLG MCOLN3 GAMT UQCRQ SRSF2 CTNND2 XDH SMARCB1 RAB3B MARCKSL1 ATP5F1D FCGRT PRCP ABCC3 TPM4 EIF3K JTB CHP2 KHDRBS1 TMSB10 KRT8 ASPH FAM162B HLA-DRA SCTR NENF CAT PRDX1 SQLE TMEM97 CEBPB CADM1 SQSTM1 TMEM45B SCGN FKBP10 PRR15L CLDN6 DPP7 TSPO FDFT1 CSTB PKM COMT CA2 IRF1 SNORC GCHFR CD82 ERH PBLD PAFAH1B3 ABHD14B ALKBH7 CYP27A1 PDE11A FOSB FOXA1 GRINA CLU SEZ6L2 BZW1 MFAP4 FADS2 OLFM4 PEPD PLLP FILIP1L PYCARD TPRKB HMGN1 LDHB RFX6 ATF3 ATP6V0E1 IER3 FUS EPCAM MED25 APOA1 AHCY CTNNBIP1 EDN1 HLA-C TRABD2A PRAP1 FADS1 ECH1 PPP1R1B AIF1L ANXA2 NAP1L1 SYPL1 SLC9D1 MSMO1 DDIT4 LRATD1 ZFP36L1 CD200 PGD DDAH2 SELENOS CDCA7 HBA2 GSTM4 GOLT1A NREP ANAPC11 QPRT PTGR1 ITGB3BP WDR74 ADAMDEC1 YWHAH CRYL1 NAPRT PLTP CFI HEXIM1 ITM2B TEAD2 AGR3 TSPAN8 JPT1 LTBP4 JUNB COL3A1 MPST NFKBIA HSD17B11 GLRX3 AFP SHH GSDMD PFN1 AKR1B1 EPHA7 GYPC PRXL2A RBBP4 RBP2 COL2A1 POLR2G CLDN15 FGG CDKN1B ATP5F1E EWSR1 USH1C IDH1 PHLDA1 ARF5 ESPN GADD45B MIF ARL3 PSMC6 C12orf75 ZNF428 GSTT1 ALDH1A1 DHCR7 EIF4G2 HEXB HLA-E ZFP36L2 FBP1 SCP2 RARRES1 CHMP4C FOS AADAC KRT18 HLA-B TKFC HBZ RALY APOE GUK1 ZNF90 MAPRE1 IDH2 DYNC2I2 SH3YL1 LTA4H LGALS2 PALLD BSG MLLT11 SCPEP1 MAF DBN1 RCN2 CPE NME4 CD9 YWHAQ IFITM3 SMIM22 WEE1 ILF2 TMED10 RAB34 DONSON GOLM1 VTN TMEM37 CLTB FSCN1 XRCC6 HMGCR CUEDC2 UBE2E3 FKBP1A PRSS3 MAD2L2 PEBP1 MDK ETS2 SERP1 CES2 SRSF3 USP22 TDP2
Column: mmc3.xlsx-ISC_maturtion_deconv_genes-TNFRSF14

Genes (94): PIGR HSP90AB1 EGR1 CFI QTRT1 LGALS3 ITM2C S100A10 CYP2W1 MT1G EDN1 MT1E VDR MT1M PHGDH RBP1 MFAP2 ARID3A PSMB9 COL1A1 CLU TSPO FAM3D EIF4A2 CLDN4 MT1X COX8A CLDN15 MT2A ZFP36 AKR7A3 CD74 TMEM54 NPC2 HPN MGAT4B PRDX6 DEFA5 PLPP2 BEX3 ADIRF SELENOP SULT1E1 ALDOB LMO4 GPX2 NPM1 COL1A2 MLXIP NBL1 CA9 IDH2 KRT19 COTL1 ANXA13 FOS OLFM4 CYB5A CBR1 REG3A AGR2 SERPINA1 CNN3 ACADVL EIF3E SMIM22 OAT COXFA4L3 TCEAL9 ASS1 PPP1R1B ITGA6 S100A6 FAM3B ID2 ID1 REG1A ADA JCHAIN NAP1L1 JUNB PHGR1 REC8 AKR1C3 JUN TSPAN8 GCHFR CKB MICOS10 CHCHD10 LGALS2 ATP5ME LDHB IGLL5
Column: mmc3.xlsx-DEG_adult_vs_dev_stem_cells-Gene_symbol

Paper: PMC8208823 (part 4 of 4)
